Source: Rummagene, which extracts columns of genes from supplementary tables. Genes are given as human symbols even where the study used another organism, and not in the table's order.

Genes (6): CAT COL1A1 COMT EDN1 GPX4 SOD2
Column: v1.xml-Table_2-Gene

Paper: PMC13604815
